Gene lists read by software from the paper's tables and supplementary files (Rummagene). Names were converted to human gene symbols, whatever the organism studied; row order is not kept.

Genes (17): ASXL1 BRCC3 CBL CTCF DNMT3A GNB1 IDH1 IDH2 JAK2 KRAS PPM1D PTPN11 SF3B1 SRSF2 TET2 TP53 U2AF1
Column: 41586_2022_4785_MOESM8_ESM.xlsx-Sheet1-Unnamed_1; 41586_2022_4785_MOESM11_ESM.xlsx-historical_growth-Unnamed_3; 41586_2022_4785_MOESM9_ESM.xlsx-ParametersAgeAtOnset-Unnamed_3
Caption: change (in recurrently mutated sites), and (3) mutation type (truncating versus non-truncating) (Supplementary Table **5**)  Supplementary Table 5

Genes (52): ASXL1 BCOR BCORL1 BRAF BRCC3 CALR CBL CEBPA CREBBP CSF1R CSF3R CTCF CUX1 DNMT3A ETV6 EZH2 FLT3 GATA2 GNAS GNB1 IDH1 IDH2 JAK2 JAK3 KDM6A KIT KMT2A KRAS MPL NOTCH1 NRAS PHF6 PIGA PPM1D PRPF40B PTEN PTPN11 RAD21 RUNX1 SF1 SF3A1 SF3B1 SMC1A SMC3 SRSF2 STAG2 TET2 TP53 U2AF1 U2AF2 WT1 ZRSR2
Column: 41586_2022_4785_MOESM5_ESM.xlsx-Sheet_1-Unnamed_11; 41586_2022_4785_MOESM6_ESM.xlsx-dnds_genes-Unnamed_1
Caption: 385 adults aged 55–93 years at the time of entry into the SardiNIA longitudinal study**2**  Supplementary Table 2

Genes (13): ASXL1 CBL DNMT3A IDH1 IDH2 JAK2 KRAS PTPN11 SF3B1 SRSF2 TET2 TP53 U2AF1
Column: 41586_2022_4785_MOESM13_ESM.xlsx-AML_gene_dNdS-Unnamed_1; 41586_2022_4785_MOESM13_ESM.xlsx-MDS_gene_dNdS-Unnamed_1; 41586_2022_4785_MOESM13_ESM.xlsx-AML_site_dNdS-Unnamed_5; 41586_2022_4785_MOESM13_ESM.xlsx-MDS_site_dNdS-Unnamed_5; 41586_2022_4785_MOESM12_ESM.xlsx-MDS-Unnamed_8
Caption: hotspots are under the influence of positive selection in these cancers25 (Supplementary Tables 9, **10**)  Supplementary Table 10

Genes (14): ASXL1 CBL DNMT3A IDH1 IDH2 JAK2 KRAS NPM1 PTPN11 SF3B1 SRSF2 TET2 TP53 U2AF1
Column: 41586_2022_4785_MOESM12_ESM.xlsx-AML-Unnamed_8
Caption: individual hotspots are under the influence of positive selection in these cancers25 (Supplementary Tables **9**)  Supplementary Table 9

Genes (15): ASXL1 BCOR CBL DNMT3A EZH2 GNAS IDH1 JAK2 NOTCH1 PHF6 SF3B1 SMC1A SRSF2 TET2 ZRSR2
Column: 41586_2022_4785_MOESM15_ESM.xlsx-Sheet1-Unnamed_9
Caption: per year compared with older individuals (6.2% per year) (from our study) (Supplementary Table **11**)  Supplementary Table 12

Genes (6): DNMT3A GNB1 JAK2 SF3B1 SRSF2 U2AF1
Column: 41586_2022_4785_MOESM7_ESM.xlsx-Sheet2-Unnamed_11
Caption: 11 individuals, we compared observed versus predicted VAFs (Extended Data Fig. 3f–h, Supplementary Table **4**)  Supplementary Table 4

Genes (14): ASXL1 BCOR BCORL1 BRAF BRCC3 CALR CBL CEBPA CREBBP CSF1R CSF3R CTCF CUX1 DNMT3A
Column: 41586_2022_4785_MOESM4_ESM.xlsx-gene_list-Unnamed_1
Caption: We analysed **1**  Supplementary Table 1

Genes (14): ETV6 EZH2 FLT3 GATA2 GNAS GNB1 IDH1 IDH2 JAK2 JAK3 KDM6A KIT KMT2A KRAS
Column: 41586_2022_4785_MOESM4_ESM.xlsx-gene_list-Unnamed_2
Caption: We analysed **1**  Supplementary Table 1

Genes (14): MPL MYD88 NOTCH1 NPM1 NRAS PHF6 PIGA PPM1D PRPF40B PTEN PTPN11 RAD21 RUNX1 SETBP1
Column: 41586_2022_4785_MOESM4_ESM.xlsx-gene_list-Unnamed_3
Caption: We analysed **1**  Supplementary Table 1

Genes (14): SF1 SF3A1 SF3B1 SMC1A SMC3 SRSF2 STAG2 STAT3 TET2 TP53 U2AF1 U2AF2 WT1 ZRSR2
Column: 41586_2022_4785_MOESM4_ESM.xlsx-gene_list-Unnamed_4
Caption: We analysed **1**  Supplementary Table 1

Paper: PMC9177423
